Paper: PMC11792727
Gene lists read by software from the paper's tables and supplementary files (Rummagene). Names were converted to human gene symbols, whatever the organism studied; row order is not kept.

Column: FID-21-44.nxml-Table_1-N
Genes (7): BAG6, C6orf47, CLIC1, GPANK1, MSH5, PRB3, WHR1
